Gene lists read by software from the paper's tables and supplementary files (Rummagene). Names were converted to human gene symbols, whatever the organism studied; row order is not kept.

Genes (10): IRS1 SLC35E2B SSU72 DDX3Y AKR7A2 ZNF629 RUSF1 RCC2 COL4A4 UBR4
Column: 12920_2024_Article_1813.nxml-Table_2-gene_name

Genes (9): DDX3Y UBR4 RCC2 IRS1 COL4A4 AKR7A2 RUSF1 SSU72 ZNF629
Column: 12920_2024_Article_1813.nxml-Table_2-geneID

Genes (8): TOP2A MYCN KIF14 MET CCNB1 KIF4A CDCA7 KIF20A
Column: 12920_2024_Article_1813.nxml-Table_3-Name

Genes (280): BLNK ACSM4 SCRT2 SLC9C1 KBTBD12 MINAR2 CTTNBP2 ROR1 SIAE SIAH2 MFHAS1 OR56B4 MAP2K3 PMEPA1 CEP55 ANKRD9 CCNB1 NEBL CYP4F3 RGS5 TMPRSS3 H2AC16 SPC25 TENT5C SNX7 RPGRIP1 NUSAP1 PABPC5 PPP1R14C SKA1 SPC24 CDCA2 HSPB1 PPP1R9A TCF3 GTSE1 KRT4 NR2F2 MYCN IQCM SPRR1B PPP1R12B EDA2R PRDM5 MAP6 TMEM252 CPNE4 SIGLEC1 IFI27 MARVELD2 HSD17B3 PHLPP1 CDCA7 CD72 HLA-DOA ADAMDEC1 KIAA0319 HOXC10 MS4A1 EBF1 KCNJ5 CCDC102B RGS18 INSRR MET TNS1 TOP2A DNAJC6 FAM43B ZNF385D BUB1 MRLN GLYATL1 PPIC CDCA5 CMPK2 FPGT-TNNI3K DCDC2 KIF6 ABCA10 NKX3-1 CYP4B1 HSPA2 CDH3 ESCO2 SH3RF1 IFIT1B LOXHD1 CCDC40 CD200 RNF187 CEACAM6 ADISSP CHI3L1 AKAP6 HOXA10 CADM2 COL12A1 SLC4A10 OSBP2 TNNT1 SLC26A3 PDZK1IP1 KCNA2 ARHGEF10 B4GALNT3 SLC25A41 CDK1 H1-6 PGM5 NHS PIP5K1B SLC6A9 CLEC9A DDIT4L XK HOXA4 FEZ1 SPTLC3 WHRN TCL1A OR8G1 EFHD1 BEND2 PIEZO2 CD79A OR8U3 FCRL5 FBXO24 ATP1B2 PCDHGA9 SPMIP10 MT1G GJB7 AFF3 GRHL1 SLC14A1 PLPPR1 NKX3-2 KLRF1 LDB2 DAZ1 SLC38A11 AEN ZNF608 WNT3A GSTT1 FOXI1 UCHL1 CACNA2D3 UMODL1 CYP4F8 MUC22 C6orf58 CXCL8 ARHGAP26 BMP2 PLEKHG1 MPZL1 KLRC1 MEIS1 PTGS2 FAXC CYP2A7 PRDM14 COG6 FECH SLC66A2 PSG1 TMEM108 FA2H AMER3 HJURP PKHD1 CATSPERB FGF13 RAP1GAP NKAIN2 LOC124903372 PTPRK POU2AF1 KRT23 TIGD3 CCNB2 MAL CNTNAP5 STAP1 MAL2 ENKUR ERI2 SDK2 TSPAN8 MMP24OS MYOM2 PDCL2 TUBB3 LIAT1 KLHL14 IQGAP3 MX1 VPREB1 AMZ1 OSR1 CENPM CCDC3 TFDP1 FOXG1 MATN3 CENPW OR1L3 IFI44L TAP2 LRRN3 CISD2 KIF4A DLX3 MYRIP SPAAR KCND3 NFIB ADAMTS6 MT1M ERN2 LRRC8A SIGLEC14 KRT27 MYF6 KIF20A RASGRP3 YOD1 MPP2 HAL SMOX KIAA1549L CD34 MYO16 MYBL1 SLC2A1 SLC7A5 USP46 P2RY12 TMEM164 GSTA5 RBM44 TSPEAR FZD4 IRX2 KIF14 SEC14L3 DEPDC1B MFAP3L GDA EPHB1 COPZ2 CENPA OR8D1 ADH7 SULT1E1 CD300LD GREM1 FSCB OLFML2A TXNDC8 OR6N2 ESPN PCLAF FATE1 CORO2B FRAS1 PDE11A CAVIN2 ADGRG5 MT2A VPREB3 ATF3 COL19A1 MAP3K7CL TAFA2 PCK1 RGS2
Column: 12920_2024_1813_MOESM1_ESM.docx-0-GeneSymbol

Paper: PMC10877760
